Paper: PMC8840318
Gene lists read by software from the paper's tables and supplementary files (Rummagene). Names were converted to human gene symbols, whatever the organism studied; row order is not kept.

Column: 13018_2022_Article_2977.nxml--Gene_symbol
Caption: To determine the in-depth interactions among the **3**  10 hub genes identified by the MCC algorithms of CytoHubbaBCL2L1BNIP3LCFLARFOXO3GABARAPL2MAP1LC3BMAPK3PINK1PTENTNFSF10
Genes (10): PINK1, PTEN, CFLAR, TNFSF10, MAPK3, BNIP3L, MAP1LC3B, FOXO3, GABARAPL2, BCL2L1

Column: 13018_2022_Article_2977.nxml--Symbol
Caption: To determine the in-depth interactions among the **3**  10 hub genes identified by the MCC algorithms of CytoHubbaBCL2L1BNIP3LCFLARFOXO3GABARAPL2MAP1LC3BMAPK3PINK1PTENTNFSF10
Genes (34): BCL2L1, PEA15, GABARAPL2, CXCR4, STK11, CAPN2, CASP4, PRKAR1A, RAF1, CFLAR, RGS19, BNIP3L, ATG16L2, CASP1, CD46, TNFSF10, FAS, MAP1LC3B, CDKN1B, WDFY3, FKBP1B, LAMP2, SERPINA1, PRKCD, NAMPT, PTEN, BID, VAMP3, FOXO3, MAPK3, ST13, LAMP1, CCR2, PINK1
